Paper: PMC8996561
Gene lists read by software from the paper's tables and supplementary files (Rummagene). Names were converted to human gene symbols, whatever the organism studied; row order is not kept.

Column: v1.xml-Table_1-Gene_symbol
Genes (15): ATP13A2, ATP2C1, CACNA1C, CP, CYBRD1, HEPH, SLC11A2, SLC30A10, SLC39A14, SLC39A8, SLC40A1, STEAP3, TF, TFRC, TMEM165
